Paper: PMC12478270
Gene lists read by software from the paper's tables and supplementary files (Rummagene). Names were converted to human gene symbols, whatever the organism studied; row order is not kept.

Column: main.nxml-Table_1-Gene
Genes (95): PLXNB1 EFNA4 CPM MSTN CDH3 IL5RA CTSS THY1 MAPT PVR EPHB6 CD300LF DKK4 PDGFRA GZMA NTRK2 EZR ROBO2 LXN MME ULBP2 CTSC APP LAT TNR FLRT2 LAYN CSF3 ADAM22 PRTG SCARB2 ASAH2 LRPAP1 FCRL2 PLXNB3 NRP2 CDH6 EDA2R CLEC1B GPC5 NRCAM TNFRSF12A MDGA1 UNC5C CLEC10A TMPRSS5 SCARF2 WFIKKN1 SIGLEC1 MATN3 NBL1 CD300C CNTN5 ACVRL1 MSR1 TNFRSF21 GFRA3 RGMB MANF CD200 CD200R1 VWC2 NGF CADM3 RGMA SPOCK1 CRTAM NAAA CPA2 SCARA5 DDR1 NMNAT1 ADIPOQ KYNU SMPD1 NTRK3 NCAN CSF2RA ADAM23 LGALS8 IL6 JAM2 FRZB SIGLEC9 BMP4 GDNF BCAN HAGH CRP DRAXIN SMOC2 GFRA1 LAIR2 CD38 RSPO1

Column: mmc1.docx-6-2; mmc1.docx-7-1
Genes (93): SCARA5 CD200R1 NBL1 RGMB VWC2 UNC5C LAYN RGMA CRP MSR1 GPC5 TNR PLXNB3 CRTAM MME CPA2 MDGA1 SCARF2 BMP4 LXN ADAM23 CLEC1B CNTN5 EFNA4 TMPRSS5 RSPO1 SIGLEC9 DRAXIN CSF2RA FRZB PVR CDH6 GFRA3 SIGLEC1 FCRL2 MATN3 ULBP2 NMNAT1 THY1 ADIPOQ HAGH EDA2R CSF3 CD300C NRP2 NRCAM KYNU LAIR2 SCARB2 NTRK3 IL6 LAT MANF NGF NTRK2 NAAA PDGFRA GFRA1 CTSC FLRT2 IL5RA PLXNB1 LRPAP1 ACVRL1 CLEC10A CTSS DKK4 TNFRSF21 LGALS8 CD200 CDH3 ASAH2 SMOC2 SPOCK1 DDR1 TNFRSF12A NCAN GDNF CD38 GZMA EPHB6 CD300LF SMPD1 PRTG MSTN WFIKKN1 CPM EZR ADAM22 JAM2 CADM3 ROBO2 BCAN
